Source: Rummagene, which extracts columns of genes from supplementary tables. Genes are given as human symbols even where the study used another organism, and not in the table's order.

Genes (16): ATOH7 ATP5F1A BHLHE22 CCND1 LHX2 MCM6 MITF PAX2 PAX6 PCNA POU4F2 PRRT2 SOX2 SOX9 TUBB3 VSX1
Column: eb-16-115.nxml-Table_1-Name

Paper: PMC11603386
